Paper: PMC3432774
Gene lists read by software from the paper's tables and supplementary files (Rummagene). Names were converted to human gene symbols, whatever the organism studied; row order is not kept.

Column: supp_jcb.201204107_JCB_201204107_TableS1.xlsx-Sheet1-ARHGAP1
Caption: Supplemental Material
Genes (12): ARHGEF7 CDC42 DIAPH1 DIAPH2 ECT2 GIT1 MYH9 PAK1 PAK2 ROCK1 ROCK2 WASF1
